Paper: PMC8558847
Source: Rummagene, which extracts columns of genes from supplementary tables. Genes are given as human symbols even where the study used another organism, and not in the table's order.

Column: EJE-21-0387.nxml--Gene
Caption: had a genotypic diagnosis of IHH, and the remaining seven had an inconclusive genotype (**Table 5**)  The association between final clinical and genotypic diagnosis. Het, heterozygous; Hom, homozygous. Genotypic diagnosis is shown in bold, where discordant with the initial clinical diagnosis but concordant with final clinical diagnosisIGSF10DMXL2OTUD4CHD7SEMA3ETAC3PROKR2KISS1RSEMA3AGNRHRDCCTACR3
Genes (12): CHD7 KISS1R GNRHR TAC3 OTUD4 TACR3 DCC PROKR2 SEMA3E DMXL2 SEMA3A IGSF10
